Paper: PMC3502594
Gene lists read by software from the paper's tables and supplementary files (Rummagene). Names were converted to human gene symbols, whatever the organism studied; row order is not kept.

Column: 1471-2407-12-393.nxml--Biomarker
Caption: MCSF and CRP showed significant differences between colon cancer cases and controls (P < 0.0**5**)  Diagnostic performance of nine serum biomarkers area under the receiver operating characteristics curve for all nine analyzed biomarkers in single analysis for colon cancer cases versus controlsCEAIL-8CRPCD26S100A11VEGFC3adesArgM-CSFNNMT
Genes (5): CRP DPP4 NNMT S100A11 VEGFA
